Paper: PMC4011314
Source: Rummagene, which extracts columns of genes from supplementary tables. Genes are given as human symbols even where the study used another organism, and not in the table's order.

Column: e-70-0o526.pdf-0-Unnamed_0
Genes (9): C2, C3, C4A, C5, C6, C7, C9, H2BC21, HMX1
